Paper: PMC13801932
Source: Rummagene, which extracts columns of genes from supplementary tables. Genes are given as human symbols even where the study used another organism, and not in the table's order.

Column: v1.xml-Table_2-Biomarker
Genes (5): LCN2 CCL2 HAVCR1 CD163 IL6
